Paper: PMC7660112
Gene lists read by software from the paper's tables and supplementary files (Rummagene). Names were converted to human gene symbols, whatever the organism studied; row order is not kept.

Column: ijerph-17-07730.nxml--Coefficient
Caption: The results of the stepwise linear regression approach are shown in Table 2 and **Table 3**  Calculated values of regression coefficientsBC1C2C3C4C5C6C7C8C9C0
Genes (7): C2, C3, C4A, C5, C6, C7, C9
